Paper: PMC9123004
Gene lists read by software from the paper's tables and supplementary files (Rummagene). Names were converted to human gene symbols, whatever the organism studied; row order is not kept.

Column: 41467_2022_30380_MOESM3_ESM.xlsx-Supp_Data_1-Supplementary_Data_1_Genes_included_in_PGDx_elio_tissue_complete
Caption: of targeted panels of varying sizes by random selection of coding exons ranging from **1**  Supplementary Data 1-10
Genes (503): ABL1, ABL2, ABRAXAS1, ACVR1, ACVR1B, ADGRA2, ADORA2A, AKT1, AKT2, AKT3, ALK, ALOX12B, AMER1, APC, AR, ARAF, ARFRP1, ARID1A, ARID1B, ARID2, ARID5B, ASXL1, ASXL2, ATM, ATR, ATRX, AURKA, AURKB, AXIN1, AXIN2, AXL, B2M, BAP1, BARD1, BBC3, BCL2, BCL2L1, BCL2L11, BCL2L2, BCL6, BCOR, BCORL1, BCR, BIRC2, BLM, BMPR1A, BRAF, BRCA1, BRCA2, BRD4, BRIP1, BTG1, BTG2, BTK, BUB1B, CALR, CARD11, CASP8, CBFB, CBL, CCN6, CCND1, CCND2, CCND3, CCNE1, CD22, CD274, CD276, CD70, CD79A, CD79B, CDC73, CDH1, CDK12, CDK4, CDK6, CDK8, CDKN1A, CDKN1B, CDKN1C, CDKN2A, CDKN2B, CDKN2C, CEBPA, CHD2, CHD4, CHEK1, CHEK2, CIC, COP1, CREBBP, CRKL, CSF1, CSF1R, CSF2, CSF3, CSF3R, CTCF, CTLA4, CTNNA1, CTNNB1, CUL3, CUL4A, CXCR2, CXCR4, CYLD, CYP17A1, DAXX, DCUN1D1, DDB2, DDR1, DDR2, DICER1, DIS3, DNMT1, DNMT3A, DNMT3B, DOT1L, E2F3, EED, EGFL7, EGFR, EIF1AX, EP300, EPAS1, EPCAM, EPHA2, EPHA3, EPHA5, EPHA7, EPHB1, EPHB4, ERBB2, ERBB3, ERBB4, ERCC1, ERCC2, ERCC3, ERCC4, ERCC5, ERCC6, ERCC8, ERG, ERRFI1, ESR1, ETV1, ETV4, ETV5, ETV6, EWSR1, EXT1, EXT2, EZH2, FANCA, FANCB, FANCC, FANCD2, FANCE, FANCF, FANCG, FANCI, FANCL, FANCM, FAS, FAT1, FBXW7, FGF10, FGF12, FGF14, FGF19, FGF23, FGF3, FGF4, FGF6, FGFR1, FGFR2, FGFR3, FGFR4, FH, FLCN, FLT1, FLT3, FLT4, FOXA1, FOXL2, FOXP1, FRS2, FUBP1, GABRA6, GATA1, GATA2, GATA3, GATA4, GATA6, GID4, GLI1, GNA11, GNA13, GNAQ, GNAS, GPC3, GREM1, GRIN2A, GRM3, GSK3B, H1-2, H2BC5, H3-3A, H3-3B, H3-5, H3C2, HDAC1, HDAC2, HDAC6, HGF, HNF1A, HRAS, HSD3B1, HSP90AA1, HSP90AB1, ICOSLG, ID3, IDH1, IDH2, IFNGR1, IGF1, IGF1R, IGF2, IGF2R, IKBKE, IKZF1, IL10, IL7R, INHBA, INPP4A, INPP4B, INSR, IRF2, IRF4, IRS1, IRS2, JAK1, JAK2, JAK3, JUN, KAT6A, KDM5A, KDM5C, KDM6A, KDR, KEAP1, KEL, KIT, KLF4, KLHL6, KMT2A, KMT2C, KMT2D, KRAS, LATS1, LATS2, LMO1, LRP1B, LTK, LYN, LZTR1, MAF, MAGI2, MAML1, MAP2K1, MAP2K2, MAP2K4, MAP3K1, MAP3K13, MAPK1, MAX, MCL1, MDC1, MDM2, MDM4, MED12, MEF2B, MEN1, MERTK, MET, MITF, MKNK1, MLH1, MLH3, MPL, MRE11, MSH2, MSH3, MSH6, MST1R, MTAP, MTOR, MUTYH, MYB, MYC, MYCL, MYCN, MYD88, MYOD1, NBN, NCOA3, NCOR1, NF1, NF2, NFE2L2, NFKBIA, NKX2-1, NKX3-1, NOTCH1, NOTCH2, NOTCH3, NOTCH4, NPM1, NRAS, NSD1, NSD2, NSD3, NT5C2, NTRK1, NTRK2, NTRK3, NUP93, NUTM1, PAK1, PAK3, PAK5, PALB2, PARP1, PARP2, PARP3, PAX5, PAX8, PBRM1, PDCD1, PDCD1LG2, PDGFRA, PDGFRB, PDK1, PDPK1, PHOX2B, PIK3C2B, PIK3C2G, PIK3C3, PIK3CA, PIK3CB, PIK3CD, PIK3CG, PIK3R1, PIK3R2, PIK3R3, PIM1, PLCG2, PLK2, PMAIP1, PMS1, PMS2, PNRC1, POLD1, POLE, POLH, POT1, PPARG, PPP2R1A, PPP2R2A, PRDM1, PREX2, PRKAR1A, PRKCI, PRKDC, PRKN, PRSS1, PRSS8, PTCH1, PTEN, PTK2, PTPN11, PTPRD, PTPRO, PTPRS, PTPRT, QKI, RAC1, RAD21, RAD50, RAD51, RAD51B, RAD51C, RAD51D, RAD52, RAD54B, RAD54L, RAF1, RANBP2, RARA, RASA1, RB1, RBM10, RECQL4, REL, RET, RHOA, RICTOR, RIT1, RNF43, ROS1, RPA1, RPS6KA4, RPS6KB2, RPTOR, RUNX1, RUNX1T1, RYBP, SBDS, SDHA, SDHAF2, SDHB, SDHC, SDHD, SETD2, SF3B1, SGK1, SH2D1A, SHQ1, SLIT2, SLX4, SMAD2, SMAD3, SMAD4, SMARCA4, SMARCB1, SMARCD1, SMO, SNCAIP, SOCS1, SOX10, SOX17, SOX2, SOX9, SPEN, SPOP, SPTA1, SRC, STAG2, STAT3, STAT4, STK11, STK40, SUFU, SUZ12, SYK, TAF1, TBX3, TEK, TENT5C, TERT, TET1, TET2, TGFBR1, TGFBR2, TIPARP, TLR4, TLR7, TLR8, TLR9, TMEM127, TMPRSS2, TNFAIP3, TNFRSF14, TOP1, TOP2A, TP53, TP53BP1, TP63, TRAF7, TSC1, TSC2, TSHR, TYRO3, U2AF1, VEGFA, VHL, VTCN1, WAS, WEE1, WRN, WT1, XIAP, XPA, XPC, XPO1, XRCC1, XRCC2, XRCC3, YAP1, YES1, ZBTB2, ZNF217, ZNF703

Column: 41467_2022_30380_MOESM3_ESM.xlsx-Supp_Data_4-Supplementary_Data_4_Sequence_alterations_associated_with_strong_clinical_significance
Caption: of targeted panels of varying sizes by random selection of coding exons ranging from **1**  Supplementary Data 1-10
Genes (15): BRAF, BRCA1, BRCA2, EGFR, ERBB2, H3-3A, IDH1, IDH2, KIT, KRAS, MET, NRAS, PDGFRA, PIK3CA, RET

Column: 41467_2022_30380_MOESM3_ESM.xlsx-Supp_Data_6-Unnamed_4
Caption: of targeted panels of varying sizes by random selection of coding exons ranging from **1**  Supplementary Data 1-10
Genes (90): ABL2, AKT3, ALOX12B, AR, ARID1A, ARID1B, ARID2, ASXL1, ATM, ATRX, AXIN2, BARD1, BBC3, BCL2L1, BRAF, BRCA1, BRCA2, BRD4, BRIP1, CDH1, CDKN2A, CIC, CREBBP, CSF1R, DNMT1, DNMT3A, EGFR, EMSY, EP300, ERRFI1, ESR1, FBXW7, FGF14, FGFR3, FLT1, FOXL2, GNAS, GRM3, H1-2, HSD3B1, INHBA, IRF4, IRS2, JAK2, KDM6A, KIT, KLF4, KRAS, MAP2K4, MAP3K1, MLH1, MSH3, MSH6, MYCL, NCOR1, NF1, NOTCH1, NOTCH2, NOTCH3, NOTCH4, NSD1, PALB2, PARP1, PDCD1LG2, PDPK1, PIK3CA, PIK3R2, PLCG2, PMS2, POLD1, PREX2, PRKDC, PTCH1, PTEN, RANBP2, SMAD4, SMARCA4, SMARCB1, SOCS1, SOX9, SPEN, STAG2, TERT, TET2, TGFBR1, TP53, TSC2, TSHR, U2AF1, YAP1

Column: 41467_2022_30380_MOESM3_ESM.xlsx-Supp_Data_10-Unnamed_2
Caption: of targeted panels of varying sizes by random selection of coding exons ranging from **1**  Supplementary Data 1-10
Genes (494): ABL1, ABL2, ABRAXAS1, ACVR1, ACVR1B, ADGRA2, ADORA2A, AKT1, AKT2, AKT3, ALK, ALOX12B, AMER1, APC, AR, ARAF, ARFRP1, ARID1A, ARID1B, ARID2, ARID5B, ASXL1, ASXL2, ATM, ATR, ATRX, AURKB, AXIN1, AXIN2, AXL, B2M, BAP1, BARD1, BBC3, BCL2, BCL2L1, BCL2L11, BCL2L2, BCL6, BCOR, BCORL1, BCR, BIRC2, BLM, BMPR1A, BRAF, BRCA1, BRCA2, BRD4, BRIP1, BTG1, BTG2, BTK, BUB1B, CALR, CARD11, CASP8, CBL, CCN6, CCND1, CCND2, CCND3, CCNE1, CD22, CD274, CD276, CD70, CD79A, CD79B, CDC73, CDH1, CDK12, CDK4, CDK6, CDK8, CDKN1A, CDKN1B, CDKN1C, CDKN2A, CDKN2B, CEBPA, CHD2, CHD4, CHEK1, CHEK2, CIC, COP1, CREBBP, CRKL, CSF1, CSF1R, CSF2, CSF3, CSF3R, CTCF, CTLA4, CTNNA1, CTNNB1, CUL3, CUL4A, CXCR2, CXCR4, CYLD, CYP17A1, DAXX, DCUN1D1, DDB2, DDR1, DDR2, DICER1, DIS3, DNMT1, DNMT3A, DNMT3B, DOT1L, E2F3, EED, EGFL7, EGFR, EIF1AX, EMSY, EP300, EPAS1, EPCAM, EPHA2, EPHA3, EPHA5, EPHA7, EPHB1, EPHB4, ERBB2, ERBB3, ERBB4, ERCC1, ERCC2, ERCC3, ERCC4, ERCC5, ERCC6, ERCC8, ERG, ERRFI1, ESR1, ETV1, ETV4, ETV5, ETV6, EWSR1, EXT1, EXT2, EZH2, FANCA, FANCB, FANCC, FANCD2, FANCE, FANCF, FANCG, FANCI, FANCL, FANCM, FAS, FAT1, FBXW7, FGF10, FGF12, FGF14, FGF19, FGF23, FGF3, FGF4, FGF6, FGFR1, FGFR2, FGFR3, FGFR4, FH, FLCN, FLT1, FLT3, FLT4, FOXA1, FOXL2, FOXP1, FRS2, FUBP1, GABRA6, GATA1, GATA2, GATA3, GATA4, GATA6, GID4, GLI1, GNA11, GNA13, GNAQ, GNAS, GPC3, GREM1, GRIN2A, GRM3, GSK3B, H1-2, H2BC5, H3-3A, H3-3B, H3-5, H3C2, HDAC1, HDAC2, HDAC6, HGF, HNF1A, HRAS, HSD3B1, HSP90AA1, HSP90AB1, ICOSLG, IDH1, IDH2, IFNGR1, IGF1, IGF1R, IGF2, IGF2R, IKBKE, IKZF1, IL10, IL7R, INHBA, INPP4A, INPP4B, INSR, IRF2, IRF4, IRS1, IRS2, JAK1, JAK2, JAK3, JUN, KAT6A, KDM5A, KDM5C, KDM6A, KDR, KEAP1, KEL, KIT, KLF4, KLHL6, KMT2A, KMT2C, KMT2D, KRAS, LATS1, LATS2, LRP1B, LTK, LYN, LZTR1, MAF, MAGI2, MAML1, MAP2K1, MAP2K2, MAP2K4, MAP3K1, MAP3K13, MAPK1, MAX, MCL1, MDC1, MDM2, MDM4, MED12, MEF2B, MEN1, MERTK, MET, MITF, MKNK1, MLH1, MLH3, MPL, MRE11, MSH2, MSH3, MSH6, MST1R, MTAP, MTOR, MUTYH, MYB, MYC, MYCL, MYCN, MYD88, MYOD1, NBN, NCOA3, NCOR1, NF1, NF2, NFE2L2, NFKBIA, NKX2-1, NKX3-1, NOTCH1, NOTCH2, NOTCH3, NOTCH4, NPM1, NRAS, NSD1, NSD2, NSD3, NT5C2, NTRK1, NTRK2, NTRK3, NUP93, NUTM1, PAK1, PAK3, PAK5, PALB2, PARP1, PARP2, PARP3, PAX5, PAX8, PBRM1, PDCD1, PDGFRA, PDGFRB, PDK1, PDPK1, PHOX2B, PIK3C2B, PIK3C2G, PIK3C3, PIK3CA, PIK3CB, PIK3CD, PIK3CG, PIK3R1, PIK3R2, PIK3R3, PIM1, PLCG2, PLK2, PMS1, PMS2, PNRC1, POLD1, POLE, POLH, POT1, PPARG, PPP2R1A, PPP2R2A, PRDM1, PREX2, PRKAR1A, PRKCI, PRKDC, PRKN, PRSS1, PRSS8, PTCH1, PTEN, PTK2, PTPN11, PTPRD, PTPRO, PTPRS, PTPRT, QKI, RAC1, RAD21, RAD50, RAD51, RAD51B, RAD51C, RAD51D, RAD52, RAD54B, RAD54L, RAF1, RANBP2, RARA, RASA1, RB1, RBM10, RECQL4, REL, RET, RHOA, RICTOR, RIT1, RNF43, ROS1, RPA1, RPS6KA4, RPS6KB2, RPTOR, RUNX1, RUNX1T1, RYBP, SBDS, SDHA, SDHAF2, SDHC, SDHD, SETD2, SF3B1, SGK1, SHQ1, SLIT2, SLX4, SMAD2, SMAD3, SMAD4, SMARCA4, SMARCB1, SMARCD1, SMO, SNCAIP, SOCS1, SOX10, SOX17, SOX2, SOX9, SPEN, SPOP, SPTA1, SRC, STAG2, STAT3, STAT4, STK11, STK40, SUFU, SUZ12, SYK, TAF1, TBX3, TEK, TENT5C, TERT, TET1, TET2, TGFBR1, TGFBR2, TIPARP, TLR4, TLR7, TLR8, TLR9, TMPRSS2, TNFAIP3, TNFRSF14, TOP1, TOP2A, TP53, TP53BP1, TP63, TRAF7, TSC1, TSC2, TSHR, TYRO3, U2AF1, VEGFA, VHL, VTCN1, WAS, WEE1, WRN, WT1, XIAP, XPA, XPC, XPO1, XRCC1, XRCC2, XRCC3, YAP1, YES1, ZBTB2, ZNF217, ZNF703

Column: 41467_2022_Article_30380.nxml--Gene
Caption: detection of structural variants, we included select intronic regions for detection of translocations in **1**  Summary of amplification and translocation detection analytical performanceAggregate(n = 12 genes)Aggregate(n = 16 genes)ALKBRAFCCND1CCND2CCND3CCNE1CD274CDK4EGFRERBB2EWSR1FGFR1FGFR2FGFR3MDM2METMYCMYCNNTRK1NTRK2NTRK3PDGFRAPIK3CARETROS1TMPRSS2
Genes (26): ALK, BRAF, CCND1, CCND2, CCND3, CCNE1, CD274, CDK4, EGFR, ERBB2, EWSR1, FGFR1, FGFR2, FGFR3, MDM2, MET, MYC, MYCN, NTRK1, NTRK2, NTRK3, PDGFRA, PIK3CA, RET, ROS1, TMPRSS2
